Paper: PMC10613935
Source: Rummagene, which extracts columns of genes from supplementary tables. Genes are given as human symbols even where the study used another organism, and not in the table's order.

Column: EFS2-21-e08329.nxml--FOCUSsw_scenario
Caption: of the outcome of the risk assessment for aquatic organisms is presented in Table **1**  Overview of the outcome of the risk assessment for aquatic organismsOilseed rape – 1 or 2 applicationsD2D3D4D5R1R3SunflowerR4
Genes (5): CD1D CD1A DIO2 DIO3 MAB21L3
